Paper: PMC8533699
Source: Rummagene, which extracts columns of genes from supplementary tables. Genes are given as human symbols even where the study used another organism, and not in the table's order.

Column: cancers-13-05139.nxml--Gene
Caption: of 0.25 µM, and the sequences are listed together with commercially acquired primers in **Table 1**  qPCR primers used in this studyFN1HMBSN-CADP14P21SLUGSNAILVIM
Genes (5): FN1, HMBS, SNAI1, SNAI2, VIM
